Gene lists read by software from the paper's tables and supplementary files (Rummagene). Names were converted to human gene symbols, whatever the organism studied; row order is not kept.

Genes (2089): DIPK1C, HEG1, ETS1, KIF22, PCDHGA9, TMEM130, POU2AF1, ENPEP, PIP5K1B, SKAP2, BMP6, SORBS3, TENM2, TNFRSF18, GGCT, DLGAP5, TMT1A, H4C8, CITED2, MAFA, ZNF586, RECK, SNRPB, OVOL2, NTRK2, CPB1, GXYLT2, HIGD1A, AHI1, SH3D19, RASGRP3, RASD1, IFFO2, SUSD4, NINJ1, GABRE, ARHGAP11A, H3C1, PDLIM1, UGDH, TMTC2, SLC39A11, IGLL1, PPAT, GSS, OSR2, BEND7, CDC14B, LOXL4, CA12, CCDC82, PTN, ADCYAP1, ANKRD30BL, UBE2C, MRPS23, HOXC9, MT1G, KCNK15, VAMP8, NAP1L3, H3C15, TJP3, CAVIN3, FKBP4, RERGL, FPR3, PTGS2, PEG3, CD24, KIF4A, ABCG2, STAT1, ATP5F1E, ADD3, AGR2, SFRP4, RASIP1, TLE4, PYM1, ADGRL3, SLC16A6, PDPN, ACVRL1, MALL, CYP51A1, SCARF1, FOLR2, TRIB3, PIP4K2C, SLC26A3, CRB3, DKK3, FSIP1, CRIP3, HACL2, ARHGAP11B, SERPINE2, TBC1D9, H2AC20, GULP1, CLIC6, KCNRG, LAGE3, EGR1, MAPKAPK3, MEOX2, ST6GALNAC2, SFXN2, CCN5, FNBP1, KLRG1, CCL19, MCM10, IGSF23, IGF2BP2, LIMS2, PEAK1, PLA2G2A, FAM162A, DDIT4, BCKDHA, APBA1, FBLN1, BMP4, DNALI1, PSPH, COL15A1, POTEC, MMP1, MYL9, ETS2, BCDIN3D, CHCHD5, TMOD1, CKS2, HAND2, LIMA1, MRPL14, SEC11C, MMP9, HELZ2, TEDC2, CSRP2, C1QC, PLIN4, SESN3, COL14A1, C1QB, AURKA, FCER1G, ARHGAP28, LONRF2, NR3C1, MBD6, GAPDH, SIK1, OR2A7, GAS7, JCHAIN, SAP30, ADGRL4, FGFR1, CAV2, PROM2, ID4, RCAN1, ATRIP, LCAT, CEBPD, FXYD3, NAMPT, H4C13, FAM124B, DCAF12, CDS1, COX8A, DYNLRB2, NOXO1, SLFN11, MED13L, RBP7, MRPL13, AK5, FBLN7, SLC2A1, CDH6, RGS1, TRAPPC5, HSPB6, FSTL1, PGLYRP2, ODAD4, TPBG, DECR2, RBBP7, MAP3K20, STEAP1B, FBLN2, SMOC2, MATN3, PITX1, LYPD6, WBP1, PTPN14, AKAP12, H3C4, NFIL3, GREB1, SPRY1, DAAM2, HDC, CKAP2L, STOML2, UBFD1, ERMP1, GFUS, CBLN2, LYPD6B, RAB11FIP3, PRODH, DHCR24, POTEE, RRM2, ABLIM3, TPSD1, TOP2A, EPSTI1, PECR, SOD2, GGH, CEP68, TSPAN8, PCDHGA12, SCUBE3, ATP8B2, NEXN, CAMKV, TMED2, XG, SPATA20, EGFLAM, AASS, CAP2, MAPT, NCAPH, CST1, CLIC4, GCNT3, PLK4, TRPM4, DPYSL3, ADRB2, TWIST1, KIRREL1, SQLE, ITGA9, SPINT2, KCTD12, PCDHB5, GOT2, SLC39A6, TMEM43, NR2F1, ALDH1A1, SCOC, CHI3L1, SHTN1, TRIP13, RBM47, IER2, SYNE3, SEC61G, PLAAT4, RPL29, SLC4A7, PTGER3, EHBP1, SPC25, PDGFRB, PRDX1, MRPS35, POGLUT3, ACSL1, HDDC3, S100P, LARP6, PDGFRL, RIPPLY3, MANF, GOLGA8T, CD302, PRRX1, FDCSP, GCAT, PLEKHF1, CXCL2, FLRT2, ROBO1, SAR1B, KLF4, CERS1, C1R, SMYD3, NDUFAF6, ELOC, H3C2, EFEMP1, TDRD5, VCAM1, LY75-CD302, HMGB2, RAPGEF3, CLDND2, NBL1, MITF, DDX39A, COXFA4L3, SERPINA5, MAGEA8, FST, CYP4Z1, EBP, EPYC, CACNA2D3, THY1, SGK1, RPL34, EOLA1, BACE2, CGN, EPAS1, C9orf152, NDUFA2, ASGR1, CDCA5, PGM5, RSPH1, ALOX5AP, SPTBN1, NDNF, IGFBP6, CIT, VASN, RORB, CIDEC, S100A10, TEX264, DNAAF4, GSTO2, ECSCR, GNG11, RNASEH2A, CPXM2, CXCL12, ANTKMT, SEMA3A, ARHGAP23, TCN1, TUBB6, EZH2, CXADR, RASA3, PAPLN, IER3IP1, TPSAB1, ECRG4, CIAO2A, CX3CL1, ABCC9, CPS1, TTLL12, CACNA2D1, ZFPM2, RERG, PDZRN3, KLHL35, GP2, MYOM1, DNAJC9, NDN, SETSIP, MARVELD2, SLIRP, BTG1, PRRG2, GNG12, IRF9, PRRG4, MANEAL, MRPS26, VIM, PLEKHH2, SCD, MARCKS, ATAD2, ASPM, FBN1, PLPP1, MX1, STX11, MSR1, PABPC4L, PPARG, DRAP1, AKR1C1, MRPS30, ZBTB18, ZNF483, PSAT1, PANX2, PCDHGB6, H2AC18, GYG2, CDCA2, MAL2, CAVIN1, TOX3, CPZ, NCOA7, ANXA9, IRX3, NUSAP1, DCD, PAQR4, TST, KLF2, BOC, SMCO4, SGK3, CALD1, SLIT2, IFI6, CYP26B1, GLIPR2, UGT2B28, PLXNB1, KRT8, POC1A, CDK5R1, MRPL58, BTG2, ATOX1, SHROOM1, ISL1, RMND1, IL13, PECAM1, ASCL2, CDC42BPA, ILF2, GRP, ATPAF1, SH3PXD2A, CNRIP1, GIPC2, ZBTB20, CCN2, HRCT1, RECQL4, CT47B1, KCTD3, GJB2, RASSF7, SPA17, DBNDD2, ABHD14A-ACY1, ATF3, SDHB, OTUD1, COL17A1, GUCY1B1, AKT3, BPNT1, NUF2, MUC1, H2AC14, LAMP5, P4HB, SERPINA1, TPX2, MAP4K4, RAB25, CTHRC1, TLL1, TEK, FOXJ1, FOXR1, CILP, CLDN8, CST2, ENTPD4, LAMB1, OLFML1, UBXN10, SCN7A, H2AC4, PFKFB4, SPOCD1, H4C15, PAM16, SAV1, SERHL2, COPS5, PDGFD, PLEKHG1, EMP2, SLITRK6, PURA, CRIP1, ABAT, PLAC9, INS-IGF2, STAC2, GYPC, SETBP1, ATP1B2, NDUFA7, TSHZ3, WWTR1, HSD17B6, CCL2, SCGB2A2, CNTNAP2, S100A4, SDC1, RTN1, CCND2, PRDM8, TIMM13, DCN, ADCY3, CIB1, UQCRQ, IFIT1, CAPN13, H2BC12, FGD5, HSD17B10, ADGRL2, IGFBP5, MTX2, AZGP1, SCN4B, PCDHGA1, COX7A2, MYH11, SOX10, DEFB109B, SPSB1, OMD, AKR1C4, MEIS2, PPARGC1A, ANKS6, CPED1, ASPN, CLDN5, GREB1L, REPS2, OR2A4, PPP1R1A, OPLAH, MAMDC2, GJA1, COMP, CD34, MT1H, KLF6, GIMAP4, GRK5, C5AR2, NME4, SLC41A2, SPARCL1, OAS1, TRIB2, DNAJC1, SCN2A, CAV1, LPIN1, LYZ, MME, IRX5, KLHL13, NECTIN3, GFRA1, HERC2, KRT18, STMND1, MRPL15, PCCB, ELOVL5, PODN, FBXL16, MYCT1, PRKAA1, NELL2, PEX11G, ADCK2, H2AZ1, CCDC178, TACC3, H2BC9, IL1R1, SULF1, QKI, MSMB, LGR4, NSG1, ADM, ARRDC4, KCTD20, YAP1, ACSL5, PPP4C, NCAPG, MELK, RUMY4, LDLRAD3, SYNE4, COMTD1, CCL8, NID1, LAMA2, POLD4, SYTL4, DENND1B, PLEKHA2, PLEKHS1, CYP1B1, COL6A2, IGFBP2, PKD2, MYH10, NRIP2, RBP4, ZNF318, MRPS33, TPD52, PRAME, ADD2, XBP1, PCDHGB3, H2AJ, KRT19, HSPA9, H3C7, ARHGAP31, SNAI2, SYT11, MATN2, NPNT, CLCA2, BOLA2-SMG1P6, JUN, C1RL, PARVA, CDKN3, UHRF1, HBB, RNF217, PID1, ABLIM1, CLMP, SEC23B, ACTG2, NDC80, TNFRSF1B, RFC5, AFF3, CYP4F11, SYNE1, THRSP, FAT4, PREX2, ST14, NPTX2, HDAC4, LYVE1, RCC1, MCAM, DIAPH3, PIP, PARM1, MYLK, KCNC3, MEOX1, OAF, SBSPON, SOX2, CDKN1A, IL6ST, SHE, TENT5A, TRMT10C, CXXC5, YBX3, GTPBP2, NDUFA8, RAD21, PTPRG, HSPA12A, OSR1, GIMAP1, NPRL2, PARPBP, DUSP7, KCNJ3, FXYD6, ELN, UACA, AOX1, OLFM4, GOLGA8Q, H2BC5, PBK, POMGNT1, CD69, CSRNP1, FAM180B, GPNMB, PRRT3, RPS21, PVALB, TXN, S1PR1, DST, TMOD2, GAS6, C3, TMEM245, PPP1R15A, PROS1, MYB, SCUBE2, SNRPF, HYAL3, SLC35D4, SYDE1, TMEM205, CNTN1, GPAT3, ACOX2, UBE2T, MRPL47, MFSD6L, GEMIN6, MRPS17, UQCC2, TAT, CLSTN2, HABP4, WWP1, PRSS8, NNMT, H4C2, SRR, CD36, TRARG1, PDP1, MMP13, MSI2, F12, SGPL1, SEMA3G, ABRACL, PCDHGC4, ESR1, SPAG1, FZD4, PDZRN4, ZBTB16, CAMK2N2, ARHGEF15, PSMA5, TRPS1, NEK10, H3C11, PDGFA, KLF11, SYBU, PPP2R2C, DPT, KIF1C, RAB30, MCL1, MYO1D, CCDC71L, GUCY1A2, RNF122, ESM1, GPX3, HYLS1, MFAP5, RARB, TESMIN, CCDC8, NECAB1, ENPP1, CANT1, LYPLA1, SCARA5, MFAP4, APLNR, CEMIP2, PTPRT, CDC20B, ADH1A, AP1G2, ALDOC, LDB2, CAPN9, CH25H, TMEM144, BCKDK, ARL15, PLXDC2, RGS2, GJA4, LRIG3, UBE2S, FNDC3B, ELF5, SLC16A1, KLF8, VIP, ARRDC3, ARID5B, SOX18, EVL, H3C14, PIGR, HDAC11, TRIM38, COL11A1, EPHA3, CYP27A1, THBS2, C1S, MAP7, FAAH2, TMEM25, CDH1, FGF2, THRB, RBBP8, UTRN, STN1, JPT1, TEX14, NT5E, FDFT1, SAMD4B, EBF2, CSKMT, ISLR, RAB17, CYP2A7, MN1, TF, EMCN, ACKR1, FOXC1, GOLGA8J, PTGER4, VAMP5, PANK1, LDHB, FRK, SFRP1, AQP7, GOLGA8O, SOD3, SERPINA3, PGR, SLC4A8, POLR3K, DCXR, DSEL, PYDC1, KCNS3, SRPX, RAB31, VCAN, RALGPS2, SEMA3D, RGS16, RNASE1, FGFR3, PIGQ, UGT2B10, SPATA17, INPP1, STOX2, PCDHGA8, SELENOP, LTAP1, E2F2, PPP1R3B, IRAK3, COA6, KRT17, TMTC1, HMCN1, CTSK, GNG2, ENSA, CA2, KRT16, ATP6V1B1, TFF3, NXN, TBX2, RUSC2, TNNT3, CHAF1B, SFN, SGCE, CCDC3, PIM1, ANXA3, CENPX, MYH3, ANXA1, FOXN3, IFI30, ZBTB42, FZD7, TPSG1, FAM13C, PIERCE1, CSF2RB, LIFR, SPDEF, CREB3L4, NAT1, INTS6L, TMEM47, OAS2, TUFT1, EMC9, SACK1H, KCNT2, WNT11, PCSK4, FAM234B, CFD, CENPS, DHRS2, CD99, SELENOT, SH3PXD2B, ADGRF5, PLPP3, RCN3, NAXE, NHP2, TUBB2A, NSMCE2, THSD4, CCNA2, VSTM2A, PCDHGA6, COL3A1, RET, EDN1, TIMP2, COL9A2, RBMS1, IDH2, NOTCH1, RLN1, AHR, MXRA7, FOSB, MRAS, H4C12, SLC25A37, TMEM125, DAB2, PARP9, STAT5B, SERINC2, ITGB6, RAB3IP, OCIAD2, STARD10, HMGCS2, CD9, VTCN1, GLG1, MEF2C, CLEC5A, SAMD12, LAMA4, CDC42EP5, RARRES1, ECI1, ARL4AP5, CLDN3, BST2, ADAMTS3, SMAD6, NLN, TGFBR2, AURKB, GGT5, PDGFRA, TSPAN7, SEMA6A, FGL2, PCDHGA4, FOXA1, MREG, SKAP1, ZNF503, C1QTNF5, HSPA2, ZNF703, TACC1, UCP2, ARL6IP1, PM20D2, FHOD3, SLC9D1, NR2F2, COL5A2, ADARB1, ABHD3, GON7, SSR4, TCEAL2, EMC6, RASEF, AKR1C3, AP1AR, FAM89A, MTURN, CPE, NR2F6, TPM2, NEK2, MFRP, GAS1, TLCD1, EBF3, INCENP, HSPB8, STIL, ABCD3, RYR3, CDC7, TGFB1I1, PPP1R16B, BUB1B, MRC2, KLHL24, TSPAN4, NFIX, LRP2, KDM7A, TCEA3, RNF150, PIK3IP1, FAT1, PDIA2, KNL1, ADAMTS5, RBPMS2, PSMD14, IL17D, CENPF, BRDT, PET100, SOS1, ROGDI, NDUFS2, SCGB2A1, APEH, OR4C46, CHRDL1, CSF3R, MYL5, APOD, ARHGEF16, FBP1, COMMD3, HIVEP2, CNKSR3, CXCL14, ANKRD30A, TAGLN, UGT2B7, ENPP5, BHLHE22, SNTB2, TRPM2, NCALD, LBH, GPC3, RHOD, CD247, POGLUT2, SERPING1, SORBS1, PCDHGA2, RGL1, SHROOM4, MAP1B, CELSR3, HBE1, IGDCC4, GLYAT, PDE1A, RRBP1, DCTPP1, NUDT12, FBLN5, RSAD2, CARD19, TNFRSF13B, SIRPA, MAP1A, AGR3, NIBAN1, GPR146, DOCK9, PPP3CC, ZMAT3, ARHGEF19, MMP2, RDH16, MXRA5, KRT7, A2M, CDHR2, STC2, RRS1, KHDRBS3, H3C3, SVEP1, NRP1, DSP, NDRG4, HOXA9, PRDX4, PPCS, FCRL2, FLAD1, CD93, EIF3H, PGD, ENPP2, TAB1, C1orf115, KIF20A, ABCC8, CNN2, TMEM119, EEF1A2, GNAI2, PDZK1, STOM, SYNPO2, CBX6, KCNJ2, HMG20B, NES, FCER1A, ERI2, FAXDC2, CDC20, CCN1, HYCC1, CKMT1A, GDAP1, SYCP2, PRKD1, GBP2, ZMYND8, NR4A2, LTB, PPP1R14A, C4B_2, PYHIN1, FMOD, ACTA2, BPIFB2, TRAF4, CNN3, TMEM79, HDGF, FAAH, ASPA, HS3ST3A1, GATA3, LRATD2, PSME2, PRLR, EDNRB, FRZB, ZNF385B, EGFR, MCM4, FOXN2, KCNC2, POTEM, PTX3, CYB561D2, DNAAF11, PKIB, IFIT2, LSM4, KCNAB1, MYO18A, ZNF628, COLEC12, C4B, DACT3, RGCC, HOXA5, EPCAM, FANCG, DUSP6, LRRC32, NDUFA3, C11orf98, GEM, RETREG1, ABCA3, FYN, GRAMD2B, SNRK, FGF9, ADAMTS2, COX7C, SORD, CHMP4C, RNF125, GIMAP5, C1QTNF1, POSTN, ACKR3, TNS2, TIMELESS, SERPINE1, TIMP4, BACH1, DCPH1, AKR7A2, LIMCH1, SYAP1, FHL5, LTBP2, ABCA5, SAG, CSPG4, ALDH1A3, ANKRD29, HAUS1, TUBA3D, PRR36, PDK4, NAA38, GADD45B, CLEC14A, PCDHGB4, MYO1B, RMI1, SMIM22, ICAM2, PAK1, TIMP3, HLA-E, CRHR2, AGPAT4, PCDHGB5, RACGAP1, ESAM, MGARP, NAALADL2, KDM4B, CBX3, RASGRP1, PLA2G10, MCTS1, NDEL1, COX7A1, CYYR1, SLC1A4, TNS1, SRARP, KRT5, KLF5, H3-3B, DDR2, BMPR1B, ALDOA, AGTR1, PTRH1, NAV3, APOC1, NDUFB11, LIX1L, BEX1, MCTP1, MTUS1, BCAS4, NDUFS8, GOLIM4, TREM2, TCF4, RABEP1, TRIM2, MARCKSL1, CACNB3, PXMP2, RGS22, STON1, DOK4, ARHGAP39, A1CF, ZNF366, LEPR, NFIB, CKMT1B, SKI, JAG1, INPP4B, DHRS3, SLC2A5, BOLA2B, DNM3, LUZP1, ZG16B, TMEM147, SERPINH1, FGF13, WASF3, CRISPLD2, ACTN1, HSPE1-MOB4, SLC38A1, IL6R, NDP, SNCAIP, CLDN11, COL6A6, EPS8, CENPN, AKR1C2, SSC5D, DNAI7, MIEN1, BSCL2, DYNC2I2, PXDC1, IL33, SAC3D1, CSRP1, CNFN, EBF1, IGF2, GSTP1, ACY1, COX17, ADCY1, RPS6KA2, ECM2, ATOSA, C1QTNF7, BEND6, COL4A5, SSPN, H2AC25, CLPSL2, NREP, SPON2, FABP4, TSPAN1, GPR4, MMP11, KRT14, ATOH8, EFHD1, CHEK1, RNF144A, SNX24, WDR54, DCDC2, HES6, PRKD3, SLC75A1, CERS2, FAM149A, LEP, LOX, PPP1R3C, NIPSNAP1, PAFAH1B3, HMGB3, KIF11, RPLP0, LTBP1, HOXA10, TNFRSF1A, NRIP1, C6orf141, IL6, H2BC11, GDPD5, NAALADL1, CEP70, CLEC3A, RPA3, CORO1C, RGS5, NDRG2, LMNB1, TPD52L1, SFRP2, EXO1, CREB5, ITGA8, ZBTB41, EZR, HSPB2, PLSCR4, STEAP4, NOP16, H1-2, WFIKKN1, KIFC2, HLF, PCDHGA11, BATF, CLNS1A, ETNK2, CCDC69, KRT15, CCNB1, FEN1, TGFBR3, TMEM209, RPN2, PLTP, FAM43A, TMEM97, ITIH5, LAMB2, OPRPN, ZFP36L2, TRPC1, UNG, CFH, NABP1, GRIA2, FOS, PCDHGC3, ELAPOR1, FANK1, EMP1, COX6C, ARHGAP10, CD200, PCDHGA7, PRNP, SECISBP2L, G6PC3, CREB3L3, MPZL2, TMIGD3, TKT, CPA6, GARRE1, SPINK8, RPRML, MMP3, EXOC6, NTN4, CCL13, SLC33A2, PI3, CA4, H2AC7, ARAP3, NHERF1, EHD2, NIT2, H2BC14, CENPQ, RSPO3, MAOA, NRN1, NR4A3, TSC22D3, SNRNP25, ZNF552, PALMD, HBA1, TSG101, TXNDC17, COX6A1, MCM2, CENPS-CORT, HCAR1, CYP21A2, DSG2, TK1, NUP62CL, RND3, XRCC4, MOCS1, GJC3, ITGA1, CCL28, POTEB3, AKAP13, IL11RA, CARTPT, H2AC19, LTBP4, MMD, CCL14, TIMM10, TMEM178A, ELOVL2, CASQ2, PPFIA4, ITGBL1, FOXD2, GPR78, TUBB2B, LPL, PRICKLE1, GNAI1, IGF1, DNASE1L3, CNKSR2, SEMA5B, H4C9, DEPP1, ARV1, EBNA1BP2, FABP6, MAP3K5, FGF7, PRC1, NDUFB7, PSMD12, RHOQ, ZNF106, DUSP1, RMI2, CELSR2, HPN, RDX, FAM120AOS, CDH5, RARRES2, NMRAL1, VAV3, PCK1, CFAP119, TNNT1, TM4SF1, DPYSL2, BICDL2, IL17RB, ARHGAP45, KLF9, ASB13, EPB41L2, PPM1F, H4C1, IER3, IFI27, DPP4, GABRP, SLC67A1, PTGFR, CMPK2, SPP1, KIF15, NPY1R, CKMT2, PPP1R12B, HOXB2, GIMAP7, SRC, EDNRA, TOMM40, MAD2L1, ISG15, SPRY2, LBHD1, RBMS3, PLS3, COL5A1, SMC4, TSHZ2, CKS1B, PCSK5, ITM2A, CCND1, TFPI, PCOLCE2, FAM90A10, FREM1, HSD17B1, ADAMTS1, RARA, CEP112, H4C16, TOM1L1, JAM2, NFIA, GINS2, P2RY1, PRRX2, SLC16A3, PDLIM3, BUB1B-PAK6, FAM171A1, CFB, REXO5, COL10A1, PROM1, IL34, CD177, AAGAB, CYB5A, GIMAP1-GIMAP5, UBE2E2, MTFP1, C11orf96, SAA1, TMUB1, CDCA7L, HSPE1, UBD, CLGN, CFAP68, GUCY1A1, ZNF521, FOXO1, SOSTDC1, PPP1R26, PALM2AKAP2, LONRF1, TNF, GLA, PCK2, BOLA3, TM4SF18, SCG2, H2AC12, FABP5, ARL4A, ZMYND10, CENPA, TRIM56, FGD3, NME3, LLGL2, FBXO31, H4C14, IFITM1, H4C3, EGR3, SOCS3, NOVA1, HHEX, WIPF1, SIAH2, BIVM, H2AC8, TYMS, PLCG2, FHL1, HACD3, RAD51AP1, MIF, STC1, RCAN2, TMEM101, SYT1, WNK4, CBR1, DOCK11, HTRA1, DHRS13, CAMK2N1, ALG8, ANO6, NKAIN1, MYT1, ZFP36, ZNF35, CDH2, CLIC5, CCL3L1, PIP4P2, ECT2, GAD1, STARD8, PCDHGC5, AVPR1A, LRRC8C, ADGRA3, NUAK1, CALCRL, DMD, ZCCHC24, BMPER, SVIL, DEGS2, ERBB4, FNDC1, TBC1D10B, LUM, PMAIP1, AHCY, PCDHGA3, UGCG, POTEH, ABI3BP, H2BC12L, SRGN, RAMP1, SOCS2, GHR, DYNLT2B, FASN, GML, ACSL4, CITED4, PLCL2, STAMBPL1, ST6GALNAC5, CST9, HOOK1, CORO7-PAM16, FLI1, SUB1, CABYR, MYCBP2, DRC8, FGFBP1, POTEB, CENPI, COL6A1, BRINP2, CPA3, HBEGF, TLE6, H2AC21, PAMR1, RFTN2, GPRC5B, RBP1, ROPN1B, EFNB2, CEP55, ANKRD30B, CLU, MLPH, JAK1, SDSL, ARSD, TCEAL7, SLPI, CYC1, ZNF92, TNNI2, AGA, INSM1, CYB5R3, COL16A1, MSRB3, ALDH2, CA8, FLNC, NCAM2, CFAP45, ABCA9, FANCD2, RUNX1T1, GPD1, NACAD, CDC42EP3, LIN9, CCDC80, DTL, ADCY4, GFOD1, ITGA6, PAICS, THBS4, OLFML3, ENG, KCNE4, PRR11, STXBP2, COL6A3, ANTXR2, ZNF680, CDK2AP2, OSCP1, CES1, ZFP36L1, NFIC, SYNM, MB, KCTD6, RRM1, ST8SIA6, RELN, IL32, C2CD4B, HRNR, LHX6, C19orf33, SP5, SELE, ZSWIM4, SELP, TXNIP, VWF, PTPRB, ISOC1, POTED, BICC1, H3C12, RAB3IL1, PROX1, ANLN, RAB40C, PTGDS, CAPS, LPAR1, CYP7B1, SEMA4B, VMP1, HMMR, KLF12, BCL6B, SLFN5, SPON1, PTTG2, PELI1, H4C11, VWCE, JUNB, FCRLB, IFI16, DHRS7B, POTEF, IFT25, H1-0, TMEM14A, PLEKHM1, LRRD1, TTC36, FILIP1L, CRYAB, ZNF462, KCNMB4, ZEB2, PPCDC, ENO2, NICOL1, EDIL3, CBX7, SCGB1D2, CP, AQP1, BUB3, EPS15, ACOT4, C1QBP, COPZ2, PCLAF, SYT13, TREM1, DLG5, GZMK, PZP, ITM2C, ACACB, FKBP7, POTEB2, BAMBI, COL4A6, SFXN5, PCDHGB1, CCDC74B, PDE9A, VSTM4, PPP2R1B, ZNF827, MYC, ARHGEF10, IGFBP3, C17orf58, RASSF9, CACNG4, PTPN1, DPCD, SEPHS2, AKR7A3, H1-4, G0S2, GLRB, SSX1, LAMTOR2, KCNMA1, DHX58, PCDH18, EPS8L1, CHST2, PLCXD3, TSPAN13, CTSG, S100A14, CENPW, SLIT3, CPNE8, BUB1, AEBP1, PTPRD, SLC40A1, TMEM9, ACACA, MMP10, ZDHHC23, BLID, SPR, PDIA4, JMJD8, NOTCH3, PCDHGB7, STON1-GTF2A1L, ELP2, MGST1, SYCE3, ALPL, LRBA, GOLGA8H, H2AC13, TFF1, SERPINF1, MGAT3, TCEAL9, GLDN, RIDA, CALB2, STARD9, TANC2, PPIC, CCDC24, ITPKA, CD248, CPVL, CCDC102B, POTEI, MICB, ADH1C, CAVIN2, RDH5, ESRP1, CPXM1, SEMA3B, AUNIP, REEP1, ANGPTL2, H2AC6, MSN, SLC27A2, CYBRD1, CERS6, CYP2A6, ZDHHC2, PLIN1, POLR2H, MRPL36, FERMT2, SLC25A39, DNAJC12, LTBP3, PTTG1, ATP6V0B, BNC2, LHFPL6, MAFB, GRAP, PCDHGA5, MID1, DIAPH2, MEDAG, HAUS7, IGFBP7, ADAMTS9, LRRN1, SASH1, MYZAP, COL1A2, H2AC17, ADIPOR1, CXCL10, KIT, CDO1, ANK2, PKIA, CDC45, ADGRA2, RFTN1, SUGCT, SPAAR, LEF1, MRPL17, CCNO, HSD17B7, MSRA, FAM174B, ST6GAL1, H1-5, PELI2, TSKU, CUTC, GSTM5, TJP1, ABCA6, SNX10, POTEJ, STK39, PAM, ROPN1, CCNB2, TREX2, C4A, MT1X, BLVRA, LAPTM4B, PCDHGB2, ABCA8, CHCHD1, JAM3, CD19, RHOU, ANGPT2, CRIM1, PPM1H, COL1A1, NDRG1, ZNF593, TEF, CCL3L3, HEPH, MND1, CENPP, GSN, HBA2, C7, PHLDB1, FANCI, NR4A1, TPSB2, TCIM, POTEG, OGN, BARD1, ORC6, ZNF385D, RHOJ, SLC28A3, RRAGD, RLN2, TMEM26, MRPL37, NCAM1, CYRIB, LPCAT2, GPAM, BIN1, PI15, GFPT1, SIX4
Column: 13058_2018_1089_MOESM2_ESM.xlsx-TableS2-Unnamed_2
Caption: aqueous phase by column-based purification (RNeasy mini kit, Qiagen) and then labelled and hybridized (HumanHT-1**2**)  Table S1. Table indicating with which public dataset each sample is associated. Table S2. Differentially expressed genes between long-term treated and pre-treatment dormant tumours. Table S3. Enriched pathways for differentially expressed genes between long-term treated and pre-treatment dormant tumours. Table S4. Differentially expressed genes between long-term treated and pre-treatment acquired resistant tumours. Table S5. Enriched pathways for differentially expressed genes between long-term treated and pre-treatment acquired resistant tumours. Table S6. Differentially expressed genes between long-term treated dormant and resistant tumours. Table S7. Enriched pathways for differentially expressed genes between long-term treated dormant and resistant tumours. Table S8. Differentially expressed proteins between long-term treated dormant and resistant tumours. (XLSX 286 kb)

Genes (382): PROM1, H4C8, H2AC21, TFF1, LDB2, ANLN, KCNJ3, CKMT1A, H4C13, TUBB2B, ISG15, HBB, CYP4Z1, CYP2A6, H3C15, KRT16, TNNT3, PEG10, MATN3, AKR1C3, RSPH1, GYG2, HOXC9, HLA-DQA1, S100P, STK32B, RHOU, CDKN3, KRT8, S100A8, RCAN2, UGT2B28, H2AC12, PPDPF, IGLL1, KRT5, ESAM, RIPPLY3, FAM234B, PDK4, POTEC, SPDEF, AURKA, HMGB3, IGF1, ACKR1, HBA2, C1QB, H2BC9, APOD, PRR11, EPCAM, SYNM, ARHGEF10, LIFR, CD36, ALDH1A1, IFIT1, PAFAH1B3, CXADR, NTRK2, FLNC, CAMP, H2AZ1, TMEM119, SLC16A6, ENPP5, SERPINA3, MYB, GRIA2, HSPB6, NCAPG, GHR, STC2, GNG11, CXCL2, FOXA1, SCGB2A2, SAA1, CDCA5, ANKRD30A, TACC1, CCDC80, KRT17, H3C4, APOC1, SPINT2, SIX4, LPL, PREX2, COMP, BUB1, CNKSR3, POTEH, CILP, CRIP1, RIBC1, NR2F1, HSPA1A, H3C14, H3C2, ADAMTS1, CRYAB, RPRML, TSPAN7, TOP2A, AGR3, ADH1A, KRT15, IGFBP6, NR4A1, C8orf74, CD248, COL11A1, CLDN8, FOS, CCNB1, SYCP2, CCL14, ANKRD30BL, DUSP1, GINS2, NHERF1, CENPF, TAT, TREM1, LTB, MCM4, YBX3, RERGL, CKS2, CAPN13, TFF3, GJC3, CXCL10, LRP2, IFI30, TSPAN13, PKIB, UBE2T, BCAS4, MMP13, EPYC, ADH1C, SLC16A3, DEPP1, SLC12A2, MYLK, PIGR, CLGN, MMP11, EFHD1, CLCA2, NEK2, H1-2, CXCL9, G0S2, FHL1, ANGPTL2, GPX3, SCGB2A1, CAVIN2, PLEKHS1, HBA1, ECSCR, H3C12, C19orf33, LYZ, RSAD2, ADGRF5, C1QC, H1-5, SPRY2, CCR1, UQCRQ, H2AC8, COL10A1, RGS5, FOSB, MFAP4, POTEB3, MCM2, DPT, PPP1R1A, H4C9, ENPP1, EPSTI1, ZFP36, DNAAF11, THRSP, S1PR1, TXNIP, POLR3K, CKAP2L, CLEC3A, CFB, JAM2, CD24, ID4, PLIN1, HSPB8, CP, TNFRSF11B, PTGS2, SFRP1, SLC4A8, ACACB, CALML5, UCP2, CLDN11, PTTG2, SLC26A3, POTEB, ACTG2, ITGB6, GP2, UBE2C, LIMS2, OSR1, EXO1, MAL2, KRT7, EGR3, SVEP1, CAV1, CRISPLD2, ARAP3, RASIP1, HELZ2, VWF, SCGB1D2, EFEMP1, NUSAP1, H3C7, RAB25, H2AC13, NPY1R, OVOL2, ARHGAP11B, OR4K15, PVALB, CFD, STEAP4, SELP, MYOM1, SHROOM1, DPYSL2, AGR2, C1QTNF1, RSPO3, BAMBI, MB, POTEM, TRIB3, CTSZ, VTCN1, PTN, PIP, UGT2B7, SLITRK6, SEMA4B, CNTNAP2, ECT2, TMEM210, SOX10, RBP7, DLEU7, FBLN7, PCOLCE2, ESR1, CEP55, CPB1, GBP5, ANXA1, C7, GEM, MMP9, C4B_2, ADM, HDAC11, H3C11, H3C3, KRT14, PLAAT4, IFI6, GAS1, MEOX2, H2AC25, COX7A1, TGFBR2, CYYR1, DNASE1L3, H4C2, SPP1, CD9, TMEM47, EGR1, FBP1, TPX2, SYT13, PTGDS, AQP1, MEOX1, TFAP2B, MAOA, CLDN5, CYRIB, LRRC26, CD34, GPRC5A, S100A14, H2AC7, H2AC17, EHD2, KIF11, CAPS, HMCN1, PPP1R3C, SRARP, STMND1, ACTA2, GPAM, UGT2B10, PRODH, PRC1, CDH1, NFIB, APOE, NAT1, SFN, RAPGEF3, RAB17, DCD, MYH11, POTEG, BCAS1, SPARCL1, C4B, SMIM22, H2AC14, MTURN, ADGRL4, HLA-DQA2, CCN1, KRT19, CKMT1B, LEP, BPNT1, PTTG1, PTX3, ELN, ADCY4, POTEB2, ANKRD30B, LAMP5, BMPR1B, JCHAIN, COL14A1, PLK4, H2BC5, MSR1, CD93, IL33, PLIN4, CA12, UBD, AKR1C2, FCER1G, HMGCS2, PRLR, ARHGAP39, ORC6, MUC1, RDH5, FABP4, SLC39A6, NOVA1, ASCL2, UGT2A3, EMCN, SORD, FPR3
Column: 13058_2018_1089_MOESM2_ESM.xlsx-TableS6-Unnamed_2

Genes (628): ECI1, OFD1, SLC4A4, DMD, POLR1D, ZNF24, LCN2, MAP4K5, RHAG, ACOT7, CLNS1A, TMF1, UCHL3, PHYHD1, ACP5, MFN2, MSRB2, CRISPLD2, ZNRD2, EBAG9, PNPLA8, ERCC3, PPP1R1B, POLR1A, SCRN2, ARL8A, LAMA2, CRMP1, CD247, STXBP5, SYP, MAGOH, ATP8B1, GTF2F1, CALML5, KRT15, MRPL40, PODXL, RPL22L1, HEXIM1, PTP4A2, CASQ1, MSH6, UTP23, PLP2, ECE1, CPB1, MRPL16, RBBP9, CTDP1, HBG1, RBM27, ST3GAL1, MRPL43, CD36, MCM2, RGL2, MANBA, INTS13, WDR12, USP11, NQO1, PTPN13, BPHL, GPRC5A, SCO1, BCKDK, GSTM5, LIMD2, SMURF1, PRPF39, ATP5PO, CDYL2, CLEC11A, BDH2, RPGRIP1, TSTD1, GDPD3, EHMT1, PIGR, URB1, PDGFRL, HSD17B11, LTN1, ZKSCAN1, CD2, CYP7B1, NDC80, SGCE, PSAT1, GDF15, CRELD1, HAPLN1, ANXA9, UNG, ITGB3, BOP1, COMTD1, RPRD1A, PTN, CYP4X1, MPZ, HSDL1, RHEB, SAP30BP, SMC6, DACH1, RBM5, FRG1, AHSP, GSTM1, PUDP, SHMT1, COL8A1, GNAI1, AKAP5, SLC12A7, DHCR7, AAAS, ANKHD1, MRPS26, SLC44A4, FECH, PPP1R8, SERPINB2, PCDHB12, SLC25A11, RAPH1, RECK, NEGR1, DDX54, GMPR, CNPY2, MAP3K7, YIPF3, NOAZFP, POGZ, NUDT19, TRIM23, CLPTM1L, IRS2, RABL3, RPS6KA4, CCT6B, GMIP, DDX23, CYFIP2, DDHD2, GRHL2, MAL2, TMC4, NTMT1, FNBP1L, CDKN2A, NCOA5, SMC4, BTK, SPTBN2, PDE4DIP, CYBRD1, GDAP1, UNC93B1, SEPHS2, UTP14A, H3C15, ARHGAP30, DDX24, FRZB, NHLRC2, TPD52L1, CD3E, SFXN1, STAU2, IFI44, PRKACG, CHORDC1, KATNAL2, RFX1, JPT1, CYB5R1, TNFAIP2, IFIH1, GRAMD2B, B3GNT9, UBE2I, MCRS1, QPCTL, ABCB8, DECR2, AFMID, CCDC127, CREBBP, VPS50, IPO13, GFRA1, FABP3, DDX20, CRYZ, TANC2, ATXN1, SLC39A6, ITIH5, ITGA2B, PTRH2, OMD, CPXM1, AIF1L, GPKOW, MRFAP1, SEZ6L2, CEP170, PHAX, SRA1, GALNS, MTX1, SUOX, PTGIS, NDUFB4, FCN1, CD38, PPP1R18, GOLGA5, RRP8, LAMC2, RSL24D1, KIF21B, POTEF, NIPSNAP3A, CHMP6, CKMT1A, TRAPPC5, CST3, ACOT8, SPAG1, LPA, LSM7, SCAMP3, AOX1, CD40, CAMLG, PHKB, AMPH, RABEP1, SARDH, SP110, MRPS25, DHX38, LLGL1, ATP6V0A2, MRPL3, MRPL9, GGA3, UBAP2, CILP2, MYH4, CTR9, TCF25, BMS1, MAPKAPK3, DIDO1, RBM34, IVL, S100A14, ATP2A3, ADNP, SFRP1, MSR1, BIN2, BMP2K, FBP2, MACO1, HDAC7, SACK1H, HDAC6, FDXR, LSG1, H2BC13, HYI, SYAP1, ACAN, PTMS, SNX3, HDHD5, DCAF11, NQO2, FOSL2, PRPH, EXD2, CD248, SRPK1, ZBTB7B, UBL7, KCNIP3, ALDH1A3, POMGNT1, TAF10, CSMD3, DCLK2, CPN1, SRPK2, SERPINB5, SFXN5, PPP2CB, SNX30, CRP, BUB3, GNL3L, IFI44L, OS9, NELFE, MAN2C1, ATRX, HFE, AKR7A3, GIT1, NVL, ATP6V1D, DAB2IP, VPS51, BCKDHB, CENPC, WIPF2, MOSPD2, MADD, KPNA2, CELSR1, SLC4A2, RASSF5, CCDC87, THOC6, SYTL1, FRYL, BICD2, NECAP1, NPY1R, PLXDC2, PFDN6, ZDHHC13, ANO1, MRRF, ANGEL2, USP34, S100B, HLA-F, AGR3, LARP7, STMN2, NOL11, CFL2, SEC14L2, MCRIP1, MTCH1, SPON2, CLEC3A, CIB1, FBN2, NCAM1, TSPAN1, IFIT2, PSEN1, CFP, COA6, ZNF787, CRTC3, ELMOD2, PBX3, ANKRD13A, SDSL, APOL3, TPX2, PRKCB, CXCL12, FXYD3, CTH, GCNT1, NEDD1, ZC3HAV1L, PDLIM3, NELFB, CCDC178, FMNL1, CD34, MBD2, PLEKHS1, TCEAL1, CBX5, GPNMB, LTBP1, KIF2A, THOC5, RPS27L, PSMD11, DPM1, CALCOCO2, MRPS18A, ERBB2, ALKBH5, ELAPOR1, INPP5J, HSCB, CLGN, CEACAM5, SRGAP1, PES1, RAB12, SP3, NAXE, MYL2, ZRANB2, GNG12, TANC1, UNC79, TAF6, GM2A, MYO5B, PICK1, MRPS14, WDR45B, BAZ1A, SNCG, GPAT4, SDE2, MPHOSPH10, CEP170B, SAFB2, SCO2, RRAS2, GOLIM4, NEU1, TRIM72, CCN5, CA3, S100A1, IREB2, VTI1B, TNIK, KIF21A, EXOSC10, LAD1, ACTBL2, PRKCA, LUC7L3, RAB8B, FNDC1, SEMA3C, COX6C, ASNS, MTHFD2, ARID2, TRA2A, ALOX15B, CWF19L1, CDC27, SHROOM1, ADARB1, RPS29, DDX50, FARSB, BUD31, MRPS27, RBM47, AP1S1, WDR3, NOC3L, VAMP3, AK3, CORO2A, PRSS23, MSTO1, LUZP1, GTPBP4, THSD4, BTAF1, DHCR24, TCEA3, MGAT4A, ACY1, RILPL1, GTF2E2, SUGP2, TOE1, TRIM17, GCC2, CNNM4, BPTF, SPINT2, ABHD10, TMEM43, PKP1, NPTN, SCUBE2, VMA22, SMARCA1, PANK4, POGLUT1, RRP9, UNC13B, PHKA1, DNMT1, CIAO1, TMSB10, SYNM, ENY2, ACP7, S100P, IGFBP4, ZC3H18, CHGA, MGAT2, MAEA, SUPT6H, UTP20, NUMB, ADAM12, TFIP11, CWC15, SYTL4, DARS2, FYB1, UQCRC2, TSC22D3, BTD, SH2D4A, CREG1, IGSF1, TFB2M, EPHB3, MLPH, SLC7A5, OSBPL11, NCOA6, CEP43, M6PR, POLE3, CIB2, GBP5, BST1, GNL2, STX18, WNK2, PYGM, SP1, SKIC3, NEMP1, ERAL1, HEBP1, MGLL, GPAA1, MRGPRF, GAB2, ACACB, SRFBP1, FOXP4, FAM32A, TEP1, TSR2, TSLIG3C, TAX1BP1, MRTO4, ISCU, AKR1C1, COX6A1, ESR1, CAV2, CFAP43, LCLAT1, MMP9, RPL35A, PCSK6, BCL2L1, HK3, TRMT6, DNASE2, LOC102724971, DCD, JTB, PSME4, MRPS15, KAT7, C1GALT1C1, BAG5, PRTN3, FAM76B, DOCK9, S100A7, EMC10, TERF2IP, ADA, GYS2, TRAPPC9, TLR2, PGM5, ESAM, WDR33, PACSIN3, NNMT, PBXIP1, SLC1A1, FAM162A, MAP7, TMEM179B, KIFBP, COL21A1, PLXNC1, DNAJC17, SCLY, RNASE3, LRRC40, DOK3, MLYCD, NDUFB5, KRI1, SCGB1D2, MMP12, INPP4B, AKAP9, ERGIC2, PTX3, IBA57, ZZEF1, B3GALT6, PLSCR4, GPD1L, F13B, PTGES, IRF6, UTP18, KERA
Column: 13058_2018_1089_MOESM2_ESM.xlsx-TableS8-Unnamed_2

Paper: PMC6323855
